Source: Rummagene, which extracts columns of genes from supplementary tables. Genes are given as human symbols even where the study used another organism, and not in the table's order.

Genes (11): ADGRG1, BACH2, CLOCK, GPAT3, HMOX1, NEXN, PLEKHG3, RASAL2, RGPD2, RGPD5, ZNF778
Column: ppat.1014618.s008.pdf-0-ENSG00000087842; ppat.1014618.s008.pdf-0-PIR

Genes (58): AIF1L, ALOX5AP, ARG2, ARK2C, BACH2, CCR2, CHD7, CHDH, CLU, CXCL16, DERL3, ELK3, EML6, ENTPD1, FTL, GLIPR1, HLX, HMGCS1, IFI44L, IFIT2, IFNGR2, LIF, LMBRD2, LRATD2, LYPD5, MAF, MICAL2, MMP15, MYO1E, NEFM, NEXN, NFIX, NKG7, NKX3-1, NLRP1, PCSK6, PLAC8, PLEC, PSD3, RAB20, RAP1GAP2, RASA3, RDH10, RFFL, RYR2, SGMS1, SLC37A1, SNX18, SPTB, STAG3, TBXAS1, TCEA3, TSPAN33, VSIG1, ZMYM6, ZNF140, ZNF462, ZNF518B
Column: ppat.1014618.s008.pdf-1-ENSG00000244398; ppat.1014618.s008.pdf-1-RPL36AP37

Genes (56): ABAT, AK5, ALOX5, ALS2CL, AQP3, ARHGEF11, ARRDC3, C11orf21, CASP8, CCL3, CCL4, CCR5, CSF2, CST7, FRY, FUT7, GPR146, GTF2IRD1, HAGHL, HOPX, HPGD, HPGDS, IFNG, IL10RA, IL13, KLF8, LDLRAP1, LILRB3, LIMS1, MAMLD1, MAP1A, MAP3K8, MSC, MTX3, MXD1, NPTX1, NQO1, PLXNA1, PRDM1, PTGIS, RCAN2, RNF213, RYR1, SAMD3, SGK1, SGSH, SNX16, SNX29, SPSB1, TMTC2, TRPS1, TSPAN32, TTC16, TTYH2, ZNF577, ZNF850
Column: ppat.1014618.s008.pdf-2-ENSG00000136111; ppat.1014618.s008.pdf-2-TBC1D4

Genes (37): ADGRG1, B3GAT1, CDC42BPA, CES1, CXCL8, CXCR1, DLEC1, EMP1, FAM110C, GAB2, GPAT3, GRB10, HKDC1, HMOX1, IL12A, IL17A, IL17RB, IL1R1, IL22, IL26, ITGAM, KIF26A, LGMN, LPAR6, LTK, PFKFB2, PHLDA1, PI16, PLEKHG3, PPP1R26, PRR29, PTGS2, RCBTB2, SBK1, SETBP1, SLC26A11, TSPAN18
Column: ppat.1014618.s008.pdf-3-ENSG00000222041; ppat.1014618.s008.pdf-3-CYTOR

Genes (57): AFF2, BACE2, BMERB1, BTLA, CCL3, CELSR3, CEP70, CES3, CHI3L2, CIMAP3, CLDN4, CLIC3, COL18A1, COLGALT2, CRACD, DYNC2H1, ESM1, FGR, GCSAM, GOLGA8Q, GOLGA8R, H1-5, HKDC1, HMCN1, IFNG, IL18RAP, JAKMIP3, JAZF1, KCNQ1, KIAA0513, KLRC2, LHFPL3, MB21D2, NEDD4L, NEK2, NEK6, OLIG3, PDLIM1, PIK3AP1, PLA2G4A, PLEKHA7, PLXNA1, POLR2J2, PROK2, PRSS16, PTGIS, RASGRF2, RDH10, SETBP1, SLC40A1, SPRY1, TLR2, TRIM16, TRIO, TTC9, WWTR1, ZNF41
Column: ppat.1014618.s008.pdf-4-ENSG00000119514; ppat.1014618.s008.pdf-4-GALNT12

Genes (57): ABCB6, ACTN1, AGBL1, AKR1C3, ANP32E, ARG2, ARMH1, BMF, BUB1B, CCR7, CDCP1, CEMIP, CENPF, CHD7, COMMD3-BMI1, CPPED1, CTHRC1, DOK5, DTHD1, DUSP22, ENG, EPG5, FGD6, FXYD1, GJB6, H1-0, HPGD, HRH2, IL18R1, IL1RAP, IL22, MLC1, MPP7, NBPF19, NQO2, OTOF, P2RX5, PLAAT3, PLXND1, PPP1R26, PTPN12, RAB11FIP4, RAB37, RGS1, RMDN3, SESN2, SMTN, SNN, SNX18, SOCS3, SORBS3, SOX13, STAG3, TLN2, TNFRSF9, TSPAN33, TTYH3
Column: ppat.1014618.s008.pdf-5-ENSG00000118513

Genes (58): ABCB6, ACTN1, AGBL1, AKR1C3, ANP32E, ARG2, ARMH1, BMF, BUB1B, CCR7, CDCP1, CEMIP, CENPF, CHD7, COMMD3-BMI1, CPPED1, CTHRC1, DOK5, DTHD1, DUSP22, ENG, EPG5, FGD6, FXYD1, GJB6, H1-0, HPGD, HRH2, IL18R1, IL1RAP, IL22, MATR3, MLC1, MPP7, NBPF19, NQO2, OTOF, P2RX5, PLAAT3, PLXND1, PPP1R26, PTPN12, RAB11FIP4, RAB37, RGS1, RMDN3, SESN2, SMTN, SNN, SNX18, SOCS3, SORBS3, SOX13, STAG3, TLN2, TNFRSF9, TSPAN33, TTYH3
Column: ppat.1014618.s008.pdf-5-MYB

Genes (70): AARD, ABCD2, ADORA2A, ANKRD55, APOBR, ARHGAP11A, ARHGAP32, ASAP1, CCDC85C, CCR5, CD101, CDCA7, CES1, CHGB, CKAP2, CPNE3, CTSW, EEIG1, FUT7, GABARAPL1, GGA2, GLCCI1, GZMK, HDHD2, HIP1R, HLF, HMOX1, IDS, IER3, IFT54, IGFBP4, IL6ST, INPP5E, IRAG2, IRF4, KLRD1, LMO4, MAL, MAMLD1, MICAL2, MYO1E, MYOF, OBSCN, ODAPH, OSBPL6, PDCD4, PGGHG, PI16, PIR, PLXNC1, PXDC1, RASGRP4, RFX7, RGL4, RGS18, SBK1, SEPTIN6, SEPTIN8, SLAIN2, SLC14A1, SPSB1, SPTBN1, TGFBR3, TJP2, TOX2, TRIM44, TTN, TXN, VPS41, WNT5B
Column: ppat.1014618.s008.pdf-6-ENSG00000197408; ppat.1014618.s008.pdf-6-CYP2B6

Genes (59): ABTB3, ASB2, CCL25, CCL4, CCL4L2, CCR8, CD300A, CD38, CD68, CXCR6, CYP4F22, DDX4, EOMES, FCGR3A, FGFBP2, FGFR1, FLOT1, FURIN, GAB2, GOLGA8N, H1-4, HIC1, HOPX, HPGDS, IL26, IRX3, ITGAM, JUP, KCNA2, KIF1C, LEF1, LYZ, MAML3, MAP3K8, MEF2C, MSC, MVB12B, NKG7, NPDC1, NPHP4, PEX5L, PHLDA1, PLAC8, PLEKHG3, PPFIBP1, PSTPIP2, RHOU, SCML4, SCPEP1, SESN3, SLC2A3, SLC44A1, SPIN1, TCF7, TMEM140, TNFRSF18, TNFSF11, TSPAN18, VNN2
Column: ppat.1014618.s008.pdf-7-ENSG00000189430; ppat.1014618.s008.pdf-7-NCR1

Genes (20): ADGRG1, AKAP12, ALOX5AP, BACH2, C1orf21, CHDH, CST7, GNLY, GPAT3, GZMB, GZMH, IL13, IL17RB, IL5, LPAR6, MEOX1, MYH10, PLEK, PTGS2, RCBTB2
Column: ppat.1014618.s008.pdf-8-ENSG00000172965; ppat.1014618.s008.pdf-8-MIR4435-2HG

Genes (59): ACVR2A, ADARB2, AGAP9, B3GALT2, BCL2L11, C1orf162, CALD1, CDC14B, CLU, CMPK2, COBLL1, DDX60, DDX60L, EPHA4, ETV1, FAM13A, FRY, GABBR1, GOLGA8B, GRN, GZMA, HOPX, ID2, IFI44, IFI44L, IGSF9B, IPO13, ITGA6, KLRB1, KLRD1, KMT2B, LTBP3, MAL, MAML2, MCOLN3, NAPEPLD, NELL2, NPIPB9, NPTX1, NR1D1, P2RX7, PER3, PEX5L, PGM3, PTGIS, PTPN13, RAB27B, RASGRF2, RCBTB2, RNF144A, RSAD2, SGSH, SPP1, TBC1D4, TMOD2, TRIM44, USP18, VIPR1, ZNF33B
Column: ppat.1014618.s008.pdf-10-ENSG00000266770; ppat.1014618.s008.pdf-10-RN7SL619P

Genes (54): ABCG2, AIG1, AK4, CABLES1, CD70, CD86, CIITA, DHCR7, DOK1, DST, EVI5, FAM162A, FLT3LG, GK, GNA15, H1-1, HERC6, HLA-DMA, HLA-DMB, HLA-DPB1, HLA-DRA, HLA-DRB1, HLA-DRB5, IFIT3, JUN, KCNK1, KCNMB4, LAPTM4B, MTCL3, NCR3, NME4, NOTCH1, NT5C3B, OSBP2, PALLD, PHLPP1, PLXNB2, PPP1R3D, RDH10, SCCPDH, SENP3, SLC16A3, SLC35F3, SLC4A8, STON1, STRIP2, TASL, TMEM107, TNFRSF11A, VLDLR, WDR31, ZBED2, ZBTB32, ZFAT
Column: ppat.1014618.s008.pdf-11-ENSG00000106952; ppat.1014618.s008.pdf-11-TNFSF8

Genes (65): ACTN1, ADAMTS1, AMOTL1, BCL2L15, BEND5, BSPRY, CD33, CD68, CD8B, CD9, CPVL, CRACD, CRIM1, CTTNBP2NL, CUX2, CYP1A1, CYSLTR2, DHRS2, DNAJC12, ENOX1, FAM167A, FN1, GAD1, GJB2, GNAL, HLA-DOA, HLA-DPA1, HLA-DQA1, IGLL1, IL1A, KIAA1217, KIF5A, L1CAM, LRRC34, MAOA, MEOX1, MNMIP1, MYO18B, MYO3B, NAIF1, NEDD8-MDP1, NID2, NRP1, OLAH, OSBPL10, PCDH8, PCSK6, PIP5K1B, PLAU, PPARG, RAPGEF5, RBMS3, RGPD3, RIMKLA, SAMD4A, SBF2, SECTM1, SERPINE2, SMAD1, SYBU, SYK, TEAD1, TP63, TUBB6, ZFPM1
Column: ppat.1014618.s008.pdf-12-ENSG00000179344; ppat.1014618.s008.pdf-12-HLA-DQB1

Genes (86): ABCC3, ACAP1, ACTA2, ANK1, ATP12A, ATP2B3, BACH2, BAIAP3, BIRC3, CACNA1G, CACNA1I, CD82, CDH3, CHRNA4, CHRNB4, COL16A1, COL20A1, CRISPLD2, CYP46A1, DNAH6, DNAI1, DNAJC12, EFEMP1, EHD3, ELAPOR1, ENTPD2, ERBB3, FCGRT, FMOD, GIPR, GPR143, HPCAL4, HPX, HVCN1, ICAM1, IFIT2, INSRR, ITGA3, JAK3, KCNA7, KCNT1, LIMS2, LRP2, MAPK10, MDGA1, MMP2, MYH14, MYO15A, NGFR, NKAIN4, NOVA2, NPC1L1, NT5C1A, PADI2, PAX7, PHF24, PITX3, PLEKHA4, PLEKHB1, PTGS1, PTPN5, PTPRH, QPCT, RASAL3, RELB, RGS9, RUBCNL, SCARF1, SEPTIN4, SIGLEC1, SLC17A7, SLC1A2, SLC6A16, SLC7A8, SLC8A2, SPARC, STAG3, SUSD2, SYT13, TBX21, TEX14, TNS1, USH1C, VSIR, WNT6, XYLT1
Column: ppat.1014618.s008.pdf-14-ENSG00000003400; ppat.1014618.s008.pdf-14-CASP10

Genes (88): ABCG1, ACVRL1, ADAM12, ADAMTSL4, AGTR1, ANO1, ASGR1, ATP1B2, ATP2B2, B3GNT7, CACNA1A, CAPN5, CBFA2T3, CDA, CDH15, CDH18, CDH22, CELF5, CFAP221, CFAP70, CFAP74, COL5A1, CPAMD8, CPNE5, CYP27A1, DUOX2, DYSF, FAIM2, FBLN2, FBXO32, FGD5, FHAD1, FIBCD1, FNDC11, GFAP, GSTM3, HMCN2, HYDIN, IKZF3, IL22RA1, IL6R, ILDR2, ISLR, ITGB4, KCNB1, KCNC3, KCNN3, KCP, KIF5A, LRRC36, LRRC4B, LYPD3, MATN3, MEGF10, MMEL1, MYL3, MYO7A, NPHS1, NR5A1, NTN5, OLFML2B, PLEKHA6, PLPP7, PRDM7, PRICKLE2, PSD2, PSD4, PTPN7, RAC2, RAI2, RHBDL3, RIN2, SARDH, SELENBP1, SHANK1, SLC13A5, SLC45A1, SLC6A1, SPOCD1, SPTBN4, SUSD4, SYT16, TDRD10, TGFA, TRIM46, TTLL9, VSTM2L, ZNF385A
Column: ppat.1014618.s008.pdf-15-ENSG00000123095; ppat.1014618.s008.pdf-15-BHLHE41

Genes (83): ABCG4, ABLIM3, ADGRA1, ADGRG2, AHNAK2, ANO9, B4GALNT2, BEAN1, BMP8A, CCDC30, CCDC88B, CFAP54, CGB7, CHST1, CLCNKA, COL13A1, CSPG4, DNAH12, DNAH2, DNAJC28, DSCAML1, EGR3, ELFN2, GABRG3, GFRA2, GRK1, GSG1L, HSPB7, IGSF22, IL17REL, IL40, KCNA2, KCNJ12, KIF19, KRT8, KRT86, L3MBTL1, LACC1, LHFPL3, LPAR5, MAJIN, MAL, MARCHF10, MYO7B, NCMAP, OTOG, OVOL1, P2RY2, PAX5, PDCD1, PDE2A, PEAR1, PLEKHD1, PODN, PRELP, PRKCB, RAB37, RGS14, RHCE, SCN4B, SHE, SHISA7, SLC47A2, SLC6A19, SLIT1, SORCS2, SP6, SPRY4, STING1, SYNPO, TENT5C, TLR5, TMEM255B, TNK1, TNXB, TRANK1, TTLL6, USH1G, ZBBX, ZBTB7C, ZCCHC12, ZDHHC22, ZNF648
Column: ppat.1014618.s008.pdf-16-ENSG00000166428; ppat.1014618.s008.pdf-16-PLD4

Genes (73): ABCA6, ADAMTSL1, ARSI, ASPDH, C16orf96, C1orf167, C1orf54, C6orf118, CACNG8, CASP10, CCBE1, CCDC148, CCDC187, CDA, CGB7, CIART, COL5A1, CRHBP, DNAH12, DNAJC28, DYNLT5, EHD3, FCGRT, FGD5, FMOD, GCGR, HYDIN, IRAG1, ITIH5, KIAA1210, KIF5A, LACC1, MAL, MGAM, MGAM2, MMEL1, MMP28, MYH14, MYL3, NTF4, PIK3R5, PITX3, PLEKHD1, PODN, PRICKLE2, PTPN7, PTPRH, RAI2, RCSD1, RHCE, RHCG, RUBCNL, RUFY4, SCN3A, SIRT4, SLC6A12, SPATA31F1, SPINK2, SYT13, SYT15, TDRD10, TG, TINAGL1, TLR3, TLR5, TOX, TRIM29, TRPV2, TXK, VCAM1, ZBBX, ZDHHC22, ZNF648
Column: ppat.1014618.s008.pdf-18-ENSG00000167105; ppat.1014618.s008.pdf-18-TMEM92

Genes (78): ABCA10, ABLIM3, ACVRL1, ADAMTS4, ADGRA1, ADGRG1, ALDH8A1, APOBEC3C, ASGR1, ATP12A, ATP2B2, BEAN1, BIRC3, CACNA1A, CACNA1G, CAPG, CDH15, CELF5, CFAP221, CHRNB4, CHST1, CLCNKA, COL16A1, CPAMD8, CRISPLD2, CSRNP3, CYP46A1, CYS1, DNAJC12, ELAPOR1, FADS6, HPX, IFIT2, IKBKE, IL22RA1, INSRR, JAK3, KCNA7, KDR, LIPH, LRRC36, LZTS1, MAPK10, MATN3, MEGF10, MMP2, MYCBPAP, NCMAP, NR5A1, NTN5, OTOG, P3H2, PATL2, PHF24, PKD1L1, PLIN5, PRELP, PSD2, QPCT, RAC2, RASAL3, RGS9, SAMD9, SFN, SLC13A5, SLC6A1, SLC8A2, SP6, SPOCD1, SYT16, TBC1D10C, TBX21, TEX14, TMEM255B, TTLL6, VAMP8, WNT6, ZCCHC12
Column: ppat.1014618.s008.pdf-19-ENSG00000137474

Genes (79): ABCA10, ABLIM3, ACVRL1, ADAMTS4, ADGRA1, ADGRG1, ALDH8A1, APOBEC3C, ASGR1, ATP12A, ATP2B2, BEAN1, BIRC3, CACNA1A, CACNA1G, CAPG, CDH15, CELF5, CFAP221, CHRNB4, CHST1, CLCNKA, COL16A1, CPAMD8, CRISPLD2, CSRNP3, CYP46A1, CYS1, DNAJC12, ELAPOR1, FADS6, HPX, IFIT2, IKBKE, IL22RA1, INSRR, JAK3, KCNA7, KDR, LIPH, LRRC36, LZTS1, MAPK10, MATN3, MEGF10, MMP2, MYCBPAP, NCMAP, NOX5, NR5A1, NTN5, OTOG, P3H2, PATL2, PHF24, PKD1L1, PLIN5, PRELP, PSD2, QPCT, RAC2, RASAL3, RGS9, SAMD9, SFN, SLC13A5, SLC6A1, SLC8A2, SP6, SPOCD1, SYT16, TBC1D10C, TBX21, TEX14, TMEM255B, TTLL6, VAMP8, WNT6, ZCCHC12
Column: ppat.1014618.s008.pdf-19-MYO7A

Genes (80): ABCC3, ABCG4, ADCY5, AFAP1L2, ALS2CL, ANGPT1, ANO9, AQP3, BAIAP3, BCAN, CACNA1I, CDH3, CFAP43, CFAP54, CFAP70, CFAP74, CHRNA4, CLCNKB, CPNE5, DNAH2, DNAH6, DUSP15, DYSF, ENTPD2, EPAS1, FBLN2, FCGBP, FGD3, GIPR, GSTM3, HMCN2, IL10RA, ILDR2, KCNA2, KCP, KIF19, L3MBTL1, LIMS2, LRRC4B, MATN2, MYO15A, NOD2, NOVA2, NT5C1A, OLFML2B, PADI2, PAG1, PCP4L1, PDE2A, PEAR1, PLD1, PLEKHA4, PLEKHH2, PLPP7, PRRT4, PSD4, PTGES, PTGS1, QPRT, RGL3, SARDH, SCUBE1, SEPTIN4, SHANK1, SHE, SLC6A16, SLC7A8, SLFN5, STING1, TENT5C, TGFA, TMEM106A, TNFRSF1B, TNXB, TRANK1, TTBK1, USH1C, USH1G, VDR, VSIR
Column: ppat.1014618.s008.pdf-20-ENSG00000141314; ppat.1014618.s008.pdf-20-RHBDL3

Genes (19): AHNAK2, ATP1B2, BACH2, CAPN5, CCDC88B, CSPG4, ERBB3, FAIM2, HPCAL4, KCNN3, NGFR, PLEKHA6, PLEKHB1, SCN4B, SLC17A7, SYNPO, TGM2, TNS1, ZNF385A
Column: ppat.1014618.s008.pdf-21-ENSG00000132470; ppat.1014618.s008.pdf-21-ITGB4

Paper: PMC13682663
